Paper: PMC10268439
Gene lists read by software from the paper's tables and supplementary files (Rummagene). Names were converted to human gene symbols, whatever the organism studied; row order is not kept.

Column: 12887_2023_4095_MOESM1_ESM.doc-1-Mapped_Gene; 12887_2023_Article_4095.pdf-1-Unnamed_0; 12887_2023_Article_4095.pdf-3-Unnamed_0
Caption: the Sai Sanjeevani biobank for Congenital Heart of SSSSRF from the period of September 20**1**  Additional file 1: SupplementaryTable 1. Case and Control Sample distribution. Supplementary Table 2. Details of Variants selected inthe study [63,64,65,66,67,68,69]
Genes (13): CHD7, CRELD1, ELN, ENSA, GOSR2, JAG1, MYH6, MYH7, MYH7B, NRP1, PCSK6, PKD1L2, UCP2
